Source: Rummagene, which extracts columns of genes from supplementary tables. Genes are given as human symbols even where the study used another organism, and not in the table's order.

Genes (9): H1-2, SLC35B1, H1-4, ITPR3, COPS5, NEXN, H2AC4, CABCOCO1, H2AC15
Column: JO2022-4656661.nxml--Gene_name
Caption: in the tan module and midnight blue module are shown in Tables 1 and **2**  The top 10 hub genes in the midnight blue moduleFLJ25286ITPR3HIST1H2AKHIST1H1ENEXNHIST1H2ABCOPS5SLC35B1HIST1H1CC10orf107

Paper: PMC8799371
